Source: Rummagene, which extracts columns of genes from supplementary tables. Genes are given as human symbols even where the study used another organism, and not in the table's order.

Genes (13): CLEC7A, EPHA3, FAS, FXYD7, GOLM2, GYPC, MUCL3, P2RY11, PDPN, SDC1, SELPLG, SMAP1, TMEM14B
Column: elife-37854-supp3.docx-0-Gene_symbol
Caption: A receptor for SCGB**3**  SCGB3A2 candidate receptors identified by human protein interaction array

Paper: PMC6286126
